Paper: PMC10777066 (part 2 of 6)
Source: Rummagene, which extracts columns of genes from supplementary tables. Genes are given as human symbols even where the study used another organism, and not in the table's order.

Column: mmc2.xlsx-M3-Gene_Name
Caption: other modules (Figures 1D–1F). The gene lists of all the modules are shown in **Data S1**  Data S1. The gene lists of all the modules
Genes (887): AATF ABCC1 ABI2 ABI3BP ACAN ACKR2 ACTA2 ACTB ACTG2 ADAM28 ADCY9 AEBP1 AFF4 AFTPH AGO3 AHNAK2 AHR AKAP11 ALDH1L2 ALPK1 AMPD3 ANAPC4 ANKRD28 ANKRD36C ANO6 ANTXR1 ANXA5 AOX1 AP1G1 AP3B1 APLF AQR ARHGAP12 ARHGAP21 ARHGAP32 ARHGAP5 ARHGDIG ARID1A ARID2 ARID4A ARID5B ARL10 ARRDC4 ASAP1 ASB3 ASH1L ATAD5 ATE1 ATF6 ATF6B ATF7 ATF7IP ATG2B ATP1B1 ATP1B2 ATR ATXN7 ATXN7L1 AURKC B3GALNT2 BAIAP2L2 BAZ2B BBIP1 BBX BCAS3 BCKDHB BCLAF1 BDH1 BEND6 BGN BLTP3B BMS1 BNC2 BNIP2 BOD1L1 BPTF BRAF BRCC3 BRD4 BRD7 BRINP1 BRWD1 BTAF1 C16orf89 C1S C2orf69 C2orf92 CAAP1 CABYR CALD1 CANX CAPN3 CAPRIN1 CARF CARS1 CASP2 CASP8AP2 CATSPER2 CBX5 CCDC122 CCDC14 CCDC158 CCDC171 CCDC181 CCDC186 CCDC190 CCDC191 CCDC200 CCDC30 CCDC6 CCDC7 CCDC80 CCDC81 CCDC82 CCL13 CCL19 CCL26 CCN1 CCN5 CCNE1 CCNH CCNT2 CCSAP CD180 CD28 CD44 CD84 CDC42BPA CDH11 CDK13 CDK5RAP2 CDKN2A CENATAC CEP126 CEP15 CEP152 CEP57L1 CEP95 CEPT1 CFAP44 CFAP69 CFAP97 CFHR3 CHD1 CHD8 CHKA CHPT1 CHRNA3 CKAP2 CKM CLCC1 CLCN3 CLCN5 CLDN11 CLHC1 CLIP3 CLSTN2 CNKSR1 CNST COLGALT2 CP CPAMD8 CPLANE1 CPS1 CPSF6 CPXM2 CRACD CREB3L2 CRYZL1 CSRNP3 CTCF CTXND1 CUL3 CWC22 CWC25 CYFIP1 CYLD CYP3A5 DAB2 DCAF1 DCAF10 DCAF5 DCLRE1C DCUN1D3 DCUN1D4 DDR1 DDX17 DDX20 DDX42 DDX47 DDX5 DDX59 DDX6 DENND4A DET1 DHX36 DHX57 DIS3 DLG1 DLG5 DMTF1 DNAJC11 DNAJC13 DNALI1 DNHD1 DNM1 DOCK11 DOCK7 DOP1A DTNB EDA2R EDEM3 EDIL3 EFCAB13 EFEMP1 EFHC1 EIF2B3 EIF5A2 EMB EMSY ENTPD5 EPB41 EPC1 ERCC6L2 ERMP1 ERO1A ERO1B ERP27 ERV3-1 ESR1 FAM110C FAM120B FAM120C FAM149B1 FAM184A FAM241A FAN1 FANK1 FBXL17 FERMT2 FGFBP2 FIG4 FILIP1L FKTN FMO4 FN1 FNBP4 FNDC1 FNIP1 FOXJ3 FOXP1 FOXP2 FRS2 FSAF1 FUNDC2 G3BP1 GABPB2 GAP43 GBA1 GCC2 GCNA GDAP1 GEM GEMIN6 GEN1 GIT2 GMPS GNB4 GNG8 GNL2 GOLGB1 GP1BA GPATCH11 GPATCH8 GPR135 GPR180 GRIA3 GSTA4 GSTM5 GTF2H1 GUCY1A1 GUF1 HCFC2 HEATR1 HERC2 HGF HGSNAT HIVEP1 HLCS HMGN5 HNRNPA1L3 HNRNPH1 HOOK3 HOXD4 HPD HRH1 HSPBAP1 IFITM2 IFRD1 IGIP IHO1 IL13RA2 IL7R ING2 INHBA INVS IQCN IQGAP1 IRAG1 ITGA8 ITGAX ITGB1BP2 ITIH3 ITPR2 JAK1 JHY KANTR KCNC3 KCNMA1 KIAA1328 KIF2A KIZ KLF10 KLF8 KLHDC1 KLHL42 KMT2E LDAH LENG8 LEO1 LETM2 LGI2 LIG3 LILRB4 LINS1 LIPH LMO3 LMOD1 LNP1 LONRF1 LRCH3 LRRC8B LRRCC1 LRRFIP1 LTN1 LTV1 LUC7L2 LUC7L3 LYRM1 MAF MAN1A2 MAP3K13 MAP7D3 MAPK10 MARF1 MARK1 MBD2 MBD5 MBNL1 MCPH1 MDH2 MED14 METTL18 METTL5 MFAP5 MGA MIA3 MIER3 MINDY3 MKNK1 MKX MMAA MNS1 MOB3B MON2 MORC2 MORN2 MPP7 MRPS15 MRTFB MSANTD2 MSH3 MTERF1 MTM1 MTX3 MYH10 MYH11 MYLK MYO1D MYO5A MYO7A MYO9A NAA16 NAALADL2 NAE1 NAPEPLD NCBP1 NCOA2 NCOA6 NCOR1 NDUFV3 NEB NEK1 NEK5 NEK7 NEO1 NFAT5 NFATC2 NFIL3 NFIX NFX1 NFYB NHLRC3 NHS NIPAL2 NIPBL NKD1 NNT NOCT NOL8 NOL9 NOMO3 NPIPB5 NSL1 NSUN3 NT5DC3 NTMT2 NTRK2 NTRK3 NUFIP1 OCRL ODR4 OFD1 OGA OGT OLR1 OSBPL9 OXSR1 OXTR P2RX3 P2RY14 PABPC1L PAK1 PAK2 PALS1 PAPLN PAPOLG PARD3B PBRM1 PCCA PCDH9 PCDHB3 PCDHB4 PCDHB9 PCGF2 PCGF5 PCMTD1 PDE3B PDHA1 PDK3 PDLIM3 PDP2 PDS5B PDZD8 PDZRN4 PEAK1 PEX26 PFN4 PHACTR4 PHC3 PHIP PIAS1 PIAS2 PICALM PIGB PIGM PIK3C2A PIK3CB PJA2 PJVK PKN2 PLA2G4C PLA2R1 PLBD2 PLCB4 PLEKHH2 PLIN1 PNN POC1B POGZ POLR1A POMZP3 POU2AF3 POU2F1 PPHLN1 PPP1R12A PPP3CA PPP3CB PPP6R3 PRDM10 PRELP PRKAA1 PRKAR1A PRKG1 PRP4K PRPF3 PRPF38B PRPF40A PRRC2C PRUNE2 PSIP1 PSMD5 PTGFR PTPN2 PTPRD PURA PUS3 PUS7L QSER1 RAB10 RAB11FIP2 RAB23 RAB30 RAB31 RAB3A RAB4B RAD52 RALGAPA1 RALGAPB RANBP3L RASA2 RASAL2 RBBP6 RBBP9 RBM24 RBM26 RBM43 RBM6 RBMS3 RERGL RFPL4A RFX7 RGL3 RGS4 RGS7BP RHD RIMKLB RIPK1 RLF RLIM RMDN2 RMND1 RNF180 RNF217 RNF43 RNFT1 RNMT RO60 ROCK2 RPGR RPGRIP1L RPRD2 RRAGD RSF1 RSRC1 RTF1 RTL3 RTL5 RTN4IP1 RUFY2 RUFY3 RUNDC3B RUNX1 RWDD2A RYR3 SACS SALL1 SAR1A SBSPON SC5D SCAF11 SCAF4 SCAF8 SCFD1 SCG2 SCN3B SCN9A SDAD1 SEC23A SEC24A SEC24B SEC62 SEC63 SEMA3C SEMA3D SENP7 SEPTIN6 SERPINA5 SERPINB8 SERPINB9 SERTAD2 SERTAD4 SET SETBP1 SFPQ SFRP2 SH3YL1 SHTN1 SIK2 SIPA1L1 SLC13A4 SLC16A9 SLC25A14 SLC25A16 SLC35B4 SLC38A6 SLC45A3 SLC46A3 SLC4A7 SLC6A1 SLCO2A1 SLITRK6 SLU7 SMAD2 SMC5 SNX18 SNX5 SOCS4 SON SOS1 SOS2 SOX6 SOX9 SPATA18 SPDYA SPMIP4 SRBD1 SREK1 SRGAP1 SRP72 SRSF1 SRSF11 SRSF4 SRSF5 SRSF6 SSC5D SSR1 SSX2IP ST6GAL2 STAM2 STAMBP STK3 STK32A STT3A STX2 STXBP4 SUCLG1 SUCNR1 SUCO SULF1 SULT1C2 SUPT6H SUSD2 SUSD5 SUV39H2 SV2B SYNCRIP SYNJ1 SYTL2 TAF12 TAF3 TAF4 TAOK1 TARBP1 TAS2R5 TBC1D32 TBK1 TBL1XR1 TBX19 TCEAL2 TCF7 TCF7L2 TENT2 THAP1 THAP5 THOC1 THRAP3 THRB THUMPD1 TIMMDC1 TIPE3 TJP1 TLK1 TLR8 TMCC1 TMED2 TMED6 TMED8 TMEM130 TMEM131 TMEM263 TMEM266 TMEM35A TMEM65 TNPO1 TOPORS TP53BP1 TPR TRA2A TRAF5 TRAPPC11 TRAPPC8 TRIM66 TRIP11 TRPS1 TSHZ2 TSPYL2 TSSK4 TTC12 TTC13 TTC14 TTC17 TTC21B TTC3 TTI1 TTLL7 TTPAL TUBA3E TUBB4B TUT7 TVP23C TXLNG TYW5 U2SURP UBA6 UBAP1L UBN2 UBP1 UBXN4 UCHL5 UGGT2 UPF2 UPF3B UQCRC2 UQCRFS1 USF3 USP12 USP34 USP47 USP7 USP8 USP9X USPL1 UTP14A UTP25 UVSSA VAMP1 VAMP2 VAMP4 VCAM1 VCAN VCF1 VCPIP1 VDAC3 VGLL3 VMP1 VPREB3 VPS36 VPS53 WAC WAPL WASHC4 WBP11 WDR12 WDR35 WDR36 WDR44 WFDC2 WIPF2 WNT2B WSB1 XG XYLB YLPM1 YTHDC1 ZBED3 ZBTB1 ZBTB24 ZBTB25 ZBTB35 ZBTB37 ZC3H14 ZC3H8 ZCCHC9 ZCWPW1 ZDHHC6 ZEB2 ZFC3H1 ZFHX3 ZFP1 ZFP2 ZFP3 ZFP62 ZFP69 ZFP82 ZFR ZFYVE16 ZGRF1 ZKSCAN5 ZKSCAN8 ZMAT1 ZMAT3 ZMYM1 ZMYM2 ZMYM4 ZMYND11 ZNF10 ZNF107 ZNF134 ZNF141 ZNF154 ZNF17 ZNF197 ZNF207 ZNF225 ZNF267 ZNF280C ZNF281 ZNF317 ZNF318 ZNF326 ZNF329 ZNF334 ZNF33A ZNF354A ZNF365 ZNF397 ZNF398 ZNF415 ZNF418 ZNF43 ZNF432 ZNF436 ZNF441 ZNF451 ZNF461 ZNF470 ZNF471 ZNF483 ZNF502 ZNF506 ZNF512 ZNF514 ZNF518A ZNF519 ZNF557 ZNF569 ZNF570 ZNF571 ZNF586 ZNF587 ZNF587B ZNF630 ZNF652 ZNF654 ZNF655 ZNF662 ZNF680 ZNF708 ZNF749 ZNF782 ZNF790 ZNF793 ZNF81 ZNF814 ZNF83 ZNF841 ZNF846 ZNF879 ZNF891 ZNHIT6 ZRANB3 ZSCAN30 ZSCAN31 ZSWIM1 ZSWIM5 ZW10

Column: mmc2.xlsx-M4-GID
Caption: other modules (Figures 1D–1F). The gene lists of all the modules are shown in **Data S1**  Data S1. The gene lists of all the modules
Genes (960): ABCA10 ABCC4 ABCG2 ABHD14B ABI1 ABL2 ABTB2 ACAA2 ACAP2 ACBD3 ACRBP ACSM1 ACVR1 ADAMTS10 ADARB1 ADNP ADSS2 AFAP1 AGO1 AGO2 AHNAK AKAP12 AKR1C2 AKT3 ALDH1A2 ALDH5A1 ALG13 ALMS1 AMMECR1 AMOT ANAPC5 ANGPTL1 ANKDD1A ANKIB1 ANKRD10 ANKRD13A ANKRD27 ANKRD49 ANKRD50 ANKRD6 ANKS6 ANP32B ANTXR2 ANXA1 ANXA2 AOC3 AP3S1 APH1B APPBP2 ARHGAP20 ARHGEF12 ARHGEF28 ARID4B ARL13B ARMC10 ARMC8 ARNT ARSB ARSJ ASAP2 ATAD2B ATG12 ATL1 ATMIN ATN1 ATP11C ATP2B1 ATP5PF ATP6V0A1 ATP7A ATP9A ATXN1 ATXN3 AUTS2 AXL BACE2 BASP1 BAZ1B BBOF1 BBS7 BCAT1 BCL6 BCOR BFSP1 BICC1 BICRAL BIRC6 BMP6 BMPR1A BNIP3L BORA BROX BRWD3 BST1 BTBD19 BTBD7 BTD BZW1 C12orf75 C1GALT1C1 C1QTNF7 C1orf198 C1orf21 C1orf50 C21orf91 C2CD3 C5 CA5B CALHM5 CAND1 CAPN5 CARD6 CARMIL1 CASC3 CASK CASP8 CBFA2T2 CC2D2A CCDC102B CCDC141 CCDC149 CCDC170 CCDC184 CCDC3 CCDC50 CCDC71L CCN4 CCNA2 CCNB2 CCNG2 CCNJ CCNT1 CCP110 CCR2 CD163L1 CD200R1 CD302 CD99 CDC42SE2 CDC5L CDCA2 CDK12 CDKL1 CDR2 CDYL2 CEP104 CEP120 CEP128 CEP164 CEP350 CEP41 CERCAM CERS5 CFH CGGBP1 CHD2 CHD3 CHD6 CHD9 CHMP2B CHRDL1 CHST11 CHSY3 CKMT2 CLCN4 CLDN1 CLDN10 CLINT1 CLMN CLSTN3 CMIP CMPK1 CNN3 CNOT1 CNTLN CNTRL COL14A1 COL19A1 COL1A1 COL1A2 COL24A1 COL4A3 COPB1 CPNE3 CPNE4 CPPED1 CPSF7 CPT1C CREBL2 CRHR2 CRISPLD1 CRLF3 CRTAC1 CRTAP CSNK1G1 CSNK1G3 CSRNP2 CTPS1 CTSO CTTNBP2 CUL4B CXADR CYBRD1 CYP20A1 CYP2U1 CYP4X1 DACT1 DAP DBF4 DCAF17 DCLK1 DCLRE1B DCN DDB2 DENND11 DGKA DGKH DHFR2 DHX33 DICER1 DIRAS1 DIXDC1 DMXL2 DNAJB14 DNAJC3 DPH5 DPM1 DPY19L3 DSE DUSP18 DYM DYNC2LI1 DZANK1 DZIP1 EBF1 EBF2 ECM1 ECM2 ECRG4 EEF1AKMT3 EGFR EHBP1 EIF2A EIF2B1 ELAC1 ELK4 ELMO2 ELOVL4 EML4 ENTPD1 EP300 EP400 EPB41L2 EPB41L5 EPHB3 EPHB6 EPS8 ERC1 ERCC6 ERICH1 ETFRF1 EVI5 EXOC4 EXT1 FAAP24 FABP2 FAIM FAM114A1 FAM13B FAM171B FAM193A FAM81A FAR1 FAT1 FBN1 FBXL2 FBXL3 FBXO11 FBXO40 FBXO7 FCHSD2 FEM1B FER FGFBP3 FHIP2A FIBIN FKBP10 FLNB FLVCR1 FMNL2 FMO1 FMO3 FNBP1 FNDC4 FOXP4 FRMD6 FUBP3 FUCA1 FXYD5 G2E3 G6PD GAPVD1 GDF15 GDF6 GGTA1 GLE1 GLG1 GLI2 GLIPR1 GLIPR2 GLIS3 GLRX5 GLS GLT8D2 GMEB1 GNA13 GNA14 GNAQ GNE GNG12 GNG2 GOLM2 GOLPH3L GON4L GOPC GOSR1 GOT1 GPATCH2 GPATCH2L GPC6 GPD1L GPR157 GPR173 GRIN3A GXYLT1 HACD2 HACD3 HAPLN1 HAUS6 HEATR5A HEG1 HELZ HEPH HERC4 HIPK1 HMCN1 HMG20A HMGXB4 HNMT HNRNPU HOXD8 HP1BP3 HPS3 HTR2B HYCC1 ICE1 ICE2 ID4 IFT56 IFT57 IGFBP5 IKBKB IKZF4 IKZF5 IL13RA1 IL6ST INIP IPO9 IQCB1 IRAG2 IRAK4 ISLR ITGA1 ITGA11 ITGA2 ITGB3BP ITGB4 ITM2B ITPR1 ITPRID2 ITPRIPL2 JAG1 JAM2 JMJD1C KANSL1L KANSL3 KAT6A KCNK17 KCNT2 KCTD12 KCTD21 KDM3A KDM3B KDM4C KDM5A KDSR KIAA0753 KIF23 KIRREL1 KLF3 KLF5 KLF7 KLHL29 KLHL7 KMT2A KMT2C KRABD5 KRAS KYAT3 L3MBTL3 LAMP5 LASP1 LATS1 LCA5 LCN2 LEFTY2 LGALSL LHFPL2 LIMA1 LIPA LNPEP LOX LRCH1 LRP1 LRRC2 LRRC27 LRRC28 LRRC4C LRRC58 LRRK1 LUZP1 LY96 LYST LYZ MACF1 MAMDC2 MAML2 MAML3 MAN1A1 MAN2A1 MANSC1 MAP2K5 MAP3K2 MAP4K4 MAP4K5 MAPKAPK5 MAST3 MASTL MDM2 MED1 MED13 MED23 MEF2C MEGF9 METAP2 METTL16 MFAP4 MIB1 MICAL1 MICAL2 MID2 MIER1 MIS12 MKI67 MKLN1 MLLT3 MMRN1 MOB1A MORC3 MORC4 MORF4L1 MOSPD2 MOXD1 MPHOSPH8 MPP1 MR1 MRAP2 MRGPRF MSL2 MSL3 MT1F MTA3 MTDH MTF1 MTHFD1L MTMR11 MTMR4 MUSK MXRA8 MYMX N4BP2L1 NAP1L1 NAPB NBEAL1 NBN NBR1 NCS1 NDE1 NDEL1 NDUFAF4 NECTIN3 NEK11 NET1 NFATC3 NFE2L2 NGFR NHEJ1 NHLRC2 NHSL1 NHSL2 NLGN2 NLGN4X NMT2 NNMT NOL4L NOTCH2 NR2C2 NR2F2 NR3C1 NRBF2 NRP1 NRXN2 NSD3 NSMAF NUDT5 NUP153 NUP155 NUP205 NUP214 ODAD3 OGN OLFML2B OMD OPCML ORMDL1 OSGEP OSGIN2 OSR2 OTUD7B P2RY1 PABPC1 PALB2 PAN3 PARP11 PAWR PCDH18 PCDHB10 PCDHB12 PCDHB13 PCDHGA12 PCF11 PDCD6IP PDE3A PDE8A PDS5A PDSS1 PEBP4 PELI2 PGAP1 PGBD1 PGM2L1 PGM3 PHACTR1 PHAX PHF12 PHF14 PHF21A PHF3 PHLDB1 PIGK PIK3C3 PIP4K2A PJA1 PLA2G4A PLCL1 PLIN4 PLPBP PLPPR4 PLS3 PLSCR4 PNMA1 PNMA2 POC5 PODN POFUT3 POGK POGLUT3 POLK POU6F1 PPM1D PPP4R3B PPRC1 PPWD1 PRDM4 PRICKLE2 PRKCI PRKD3 PRMT9 PROCA1 PROSER3 PRPS2 PRR14L PRRC1 PRRT2 PRSS23 PRTFDC1 PSEN1 PTBP3 PTGES PTGIR PTGIS PTPN12 PTPN13 PTPN20 PTPRA PTPRZ1 PWWP2A R3HDM2 RAB29 RAB33B RAB3GAP1 RAB3GAP2 RABIF RAD18 RALBP1 RALGAPA2 RANBP2 RANBP9 RAP1B RAP2A RAPH1 RASSF3 RASSF9 RBFOX2 RBM22 RBMS1 RBMXL1 RBSN RCN3 RDH11 RECK REEP3 RELCH REM1 RERG REST RFC1 RFK RFTN2 RFWD3 RGS11 RGS6 RGS9BP RHOBTB1 RIMS3 RIOK3 RND2 RNF141 RNF150 RNF168 RNF170 RNF2 RNF6 ROCK1 ROR1 RORA RPP25 RRM2 RRM2B RSBN1L RSPRY1 RYBP RYK S100PBP SACK1D SALL3 SAMD1 SBF2 SBNO2 SCARA3 SDC2 SDCCAG8 SEC23IP SECISBP2L SELENOT SENP1 SENP5 SENP6 SEPSECS SEPTIN10 SERINC3 SESN3 SESTD1 SETD2 SETD5 SF3A1 SF3B2 SFT2D2 SFXN2 SFXN3 SGPP1 SGPP2 SH2D2A SH3BGRL SHCBP1 SHROOM2 SIDT2 SIMC1 SIN3A SKA2 SKIL SLC16A1 SLC16A2 SLC17A5 SLC19A1 SLC22A4 SLC23A2 SLC24A1 SLC25A43 SLC25A51 SLC30A7 SLC35A5 SLC35F2 SLC36A1 SLC37A3 SLC38A1 SLC38A9 SLC39A10 SLC39A9 SLC66A3 SLC6A9 SLC7A6 SLC9A1 SLC9A9 SLFN12 SLIT2 SMAP2 SMARCAD1 SMARCC2 SMARCD1 SMC6 SMTNL2 SMURF1 SMURF2 SNCAIP SNED1 SNTB1 SNX2 SPACA9 SPEF2 SPEN SPHKAP SPIN1 SPIN3 SQLE SRPK2 SRR SS18 SSH2 SSPN STAMBPL1 STARD7 STAT5B STIM2 STK32B STK4 STX12 STX7 SULF2 SUPT7L SUSD1 SV2A SVEP1 SWT1 SYNE3 SYNGAP1 SYNRG TACC2 TACR1 TACR2 TAF1A TAF1D TAF2 TAF4B TAF5L TASOR TBC1D12 TBC1D5 TBC1D8B TBCK TBX15 TBX18 TCEAL4 TCEAL5 TCEAL8 TCEANC TCEANC2 TCF12 TCF4 TCP11L1 TCTN1 TCTN3 TEP1 TERF1 TERF2 TFDP2 TFPI TGDS TGFBR1 TGOLN2 THADA THAP6 THBS1 THBS2 THBS3 THSD7A THYN1 TIGD6 TIMP2 TLR1 TLR4 TM7SF3 TMED7 TMEM119 TMEM167A TMEM237 TMEM260 TMEM47 TMEM87B TMTC3 TNKS TNKS2 TNNC2 TNNT2 TOP1MT TOPBP1 TOR1A TOR1AIP1 TOX2 TPM4 TPX2 TRAM1 TREH TRIP13 TRIP4 TSPAN3 TTBK2 TTC21A TTC23 TTC28 TTC39B TTC7A TUG1 TULP4 TWF1 TXNRD1 TXNRD3 UBE2J1 UBE2K UBE2Q1 UBE4A UBL3 UBR2 UBR5 UBTF UFM1 UIMC1 UNC5C UPP1 USP2 USP35 USP4 USP6NL VAV3 VEZT VIM VIRMA VKORC1L1 VPS13B VPS41 VWA5A WASF1 WASF2 WASL WDFY3 WDR11 WDR19 WDR43 WDR48 WEE1 WFDC1 WRN XPC XPO5 XRCC5 YWHAZ YY1 ZBED4 ZBTB2 ZBTB21 ZBTB26 ZBTB4 ZC2HC1A ZC3H15 ZC3H7A ZFP90 ZFYVE9 ZHX1 ZHX3 ZKSCAN1 ZNF143 ZNF146 ZNF18 ZNF182 ZNF185 ZNF211 ZNF217 ZNF234 ZNF26 ZNF260 ZNF264 ZNF268 ZNF292 ZNF300 ZNF347 ZNF350 ZNF37A ZNF396 ZNF423 ZNF426 ZNF430 ZNF439 ZNF507 ZNF510 ZNF525 ZNF532 ZNF547 ZNF551 ZNF563 ZNF583 ZNF585A ZNF585B ZNF597 ZNF600 ZNF609 ZNF611 ZNF616 ZNF621 ZNF641 ZNF644 ZNF660 ZNF671 ZNF674 ZNF70 ZNF791 ZNF800 ZNF805 ZNF836 ZNF84 ZUP1

Column: mmc2.xlsx-M4-Gene_Name
Caption: other modules (Figures 1D–1F). The gene lists of all the modules are shown in **Data S1**  Data S1. The gene lists of all the modules
Genes (962): ABCA10 ABCC4 ABCG2 ABHD14B ABI1 ABL2 ABTB2 ACAA2 ACAP2 ACBD3 ACRBP ACSM1 ACVR1 ADAMTS10 ADARB1 ADNP ADSS2 AFAP1 AGO1 AGO2 AHNAK AKAP12 AKR1C2 AKT3 ALDH1A2 ALDH5A1 ALG13 ALMS1 AMMECR1 AMOT ANAPC5 ANGPTL1 ANKDD1A ANKIB1 ANKRD10 ANKRD13A ANKRD27 ANKRD49 ANKRD50 ANKRD6 ANKS6 ANP32B ANTXR2 ANXA1 ANXA2 AOC3 AP3S1 APH1B APPBP2 ARHGAP20 ARHGEF12 ARHGEF28 ARID4B ARL13B ARMC10 ARMC8 ARMCX5-GPRASP2 ARNT ARSB ARSJ ASAP2 ATAD2B ATG12 ATL1 ATMIN ATN1 ATP11C ATP2B1 ATP5PF ATP6V0A1 ATP7A ATP9A ATXN1 ATXN3 AUTS2 AXL BACE2 BASP1 BAZ1B BBOF1 BBS7 BCAT1 BCL6 BCOR BFSP1 BICC1 BICRAL BIRC6 BMP6 BMPR1A BNIP3L BORA BROX BRWD3 BST1 BTBD19 BTBD7 BTD BZW1 C12orf75 C1GALT1C1 C1QTNF7 C1orf198 C1orf21 C1orf50 C21orf91 C2CD3 C5 CA5B CALHM5 CAND1 CAPN5 CARD6 CARMIL1 CASC3 CASK CASP12 CASP8 CBFA2T2 CC2D2A CCDC102B CCDC141 CCDC149 CCDC170 CCDC184 CCDC3 CCDC50 CCDC71L CCN4 CCNA2 CCNB2 CCNG2 CCNJ CCNT1 CCP110 CCR2 CD163L1 CD200R1 CD302 CD99 CDC42SE2 CDC5L CDCA2 CDK12 CDKL1 CDR2 CDYL2 CEP104 CEP120 CEP128 CEP164 CEP350 CEP41 CERCAM CERS5 CFH CGGBP1 CHD2 CHD3 CHD6 CHD9 CHMP2B CHRDL1 CHST11 CHSY3 CKMT2 CLCN4 CLDN1 CLDN10 CLINT1 CLMN CLSTN3 CMIP CMPK1 CNN3 CNOT1 CNTLN CNTRL COL14A1 COL19A1 COL1A1 COL1A2 COL24A1 COL4A3 COPB1 CPNE3 CPNE4 CPPED1 CPSF7 CPT1C CREBL2 CRHR2 CRISPLD1 CRLF3 CRTAC1 CRTAP CSNK1G1 CSNK1G3 CSRNP2 CTPS1 CTSO CTTNBP2 CUL4B CXADR CYBRD1 CYP20A1 CYP2U1 CYP4X1 DACT1 DAP DBF4 DCAF17 DCLK1 DCLRE1B DCN DDB2 DENND11 DGKA DGKH DHFR2 DHX33 DICER1 DIRAS1 DIXDC1 DMXL2 DNAJB14 DNAJC3 DPH5 DPM1 DPY19L3 DSE DUSP18 DYM DYNC2LI1 DZANK1 DZIP1 EBF1 EBF2 ECM1 ECM2 ECRG4 EEF1AKMT3 EGFR EHBP1 EIF2A EIF2B1 ELAC1 ELK4 ELMO2 ELOVL4 EML4 ENTPD1 EP300 EP400 EPB41L2 EPB41L5 EPHB3 EPHB6 EPS8 ERC1 ERCC6 ERICH1 ETFRF1 EVI5 EXOC4 EXT1 FAAP24 FABP2 FAIM FAM114A1 FAM13B FAM171B FAM193A FAM81A FAR1 FAT1 FBN1 FBXL2 FBXL3 FBXO11 FBXO40 FBXO7 FCHSD2 FEM1B FER FGFBP3 FHIP2A FIBIN FKBP10 FLNB FLVCR1 FMNL2 FMO1 FMO3 FNBP1 FNDC4 FOXP4 FRMD6 FUBP3 FUCA1 FXYD5 G2E3 G6PD GAPVD1 GDF15 GDF6 GGTA1 GLE1 GLG1 GLI2 GLIPR1 GLIPR2 GLIS3 GLRX5 GLS GLT8D2 GMEB1 GNA13 GNA14 GNAQ GNE GNG12 GNG2 GOLM2 GOLPH3L GON4L GOPC GOSR1 GOT1 GPATCH2 GPATCH2L GPC6 GPD1L GPR157 GPR173 GRIN3A GXYLT1 HACD2 HACD3 HAPLN1 HAUS6 HEATR5A HEG1 HELZ HEPH HERC4 HIPK1 HMCN1 HMG20A HMGXB4 HNMT HNRNPU HOXD8 HP1BP3 HPS3 HTR2B HYCC1 ICE1 ICE2 ID4 IFT56 IFT57 IGFBP5 IKBKB IKZF4 IKZF5 IL13RA1 IL6ST INIP IPO9 IQCB1 IRAG2 IRAK4 ISLR ITGA1 ITGA11 ITGA2 ITGB3BP ITGB4 ITM2B ITPR1 ITPRID2 ITPRIPL2 JAG1 JAM2 JMJD1C KANSL1L KANSL3 KAT6A KCNK17 KCNT2 KCTD12 KCTD21 KDM3A KDM3B KDM4C KDM5A KDSR KIAA0753 KIF23 KIRREL1 KLF3 KLF5 KLF7 KLHL29 KLHL7 KMT2A KMT2C KRABD5 KRAS KYAT3 L3MBTL3 LAMP5 LASP1 LATS1 LCA5 LCN2 LEFTY2 LGALSL LHFPL2 LIMA1 LIPA LNPEP LOX LRCH1 LRP1 LRRC2 LRRC27 LRRC28 LRRC4C LRRC58 LRRK1 LUZP1 LY96 LYST LYZ MACF1 MAMDC2 MAML2 MAML3 MAN1A1 MAN2A1 MANSC1 MAP2K5 MAP3K2 MAP4K4 MAP4K5 MAPKAPK5 MAST3 MASTL MDM2 MED1 MED13 MED23 MEF2C MEGF9 METAP2 METTL16 MFAP4 MIB1 MICAL1 MICAL2 MID2 MIER1 MIS12 MKI67 MKLN1 MLLT3 MMRN1 MOB1A MORC3 MORC4 MORF4L1 MOSPD2 MOXD1 MPHOSPH8 MPP1 MR1 MRAP2 MRGPRF MSL2 MSL3 MT1F MTA3 MTDH MTF1 MTHFD1L MTMR11 MTMR4 MUSK MXRA8 MYMX N4BP2L1 NAP1L1 NAPB NBEAL1 NBN NBR1 NCS1 NDE1 NDEL1 NDUFAF4 NECTIN3 NEK11 NET1 NFATC3 NFE2L2 NGFR NHEJ1 NHLRC2 NHSL1 NHSL2 NLGN2 NLGN4X NMT2 NNMT NOL4L NOTCH2 NR2C2 NR2F2 NR3C1 NRBF2 NRP1 NRXN2 NSD3 NSMAF NUDT5 NUP153 NUP155 NUP205 NUP214 ODAD3 OGN OLFML2B OMD OPCML ORMDL1 OSGEP OSGIN2 OSR2 OTUD7B P2RY1 PABPC1 PALB2 PAN3 PARP11 PAWR PCDH18 PCDHB10 PCDHB12 PCDHB13 PCDHGA12 PCF11 PDCD6IP PDE3A PDE8A PDS5A PDSS1 PEBP4 PELI2 PGAP1 PGBD1 PGM2L1 PGM3 PHACTR1 PHAX PHF12 PHF14 PHF21A PHF3 PHLDB1 PIGK PIK3C3 PIP4K2A PJA1 PLA2G4A PLCL1 PLIN4 PLPBP PLPPR4 PLS3 PLSCR4 PNMA1 PNMA2 POC5 PODN POFUT3 POGK POGLUT3 POLK POU6F1 PPM1D PPP4R3B PPRC1 PPWD1 PRDM4 PRICKLE2 PRKCI PRKD3 PRMT9 PROCA1 PROSER3 PRPS2 PRR14L PRRC1 PRRT2 PRSS23 PRTFDC1 PSEN1 PTBP3 PTGES PTGIR PTGIS PTPN12 PTPN13 PTPN20 PTPRA PTPRZ1 PWWP2A R3HDM2 RAB29 RAB33B RAB3GAP1 RAB3GAP2 RABIF RAD18 RALBP1 RALGAPA2 RANBP2 RANBP9 RAP1B RAP2A RAPH1 RASSF3 RASSF9 RBFOX2 RBM22 RBMS1 RBMXL1 RBSN RCN3 RDH11 RECK REEP3 RELCH REM1 RERG REST RFC1 RFK RFTN2 RFWD3 RGS11 RGS6 RGS9BP RHOBTB1 RIMS3 RIOK3 RND2 RNF141 RNF150 RNF168 RNF170 RNF2 RNF6 ROCK1 ROR1 RORA RPP25 RRM2 RRM2B RSBN1L RSPRY1 RYBP RYK S100PBP SACK1D SALL3 SAMD1 SBF2 SBNO2 SCARA3 SDC2 SDCCAG8 SEC23IP SECISBP2L SELENOT SENP1 SENP5 SENP6 SEPSECS SEPTIN10 SERINC3 SESN3 SESTD1 SETD2 SETD5 SF3A1 SF3B2 SFT2D2 SFXN2 SFXN3 SGPP1 SGPP2 SH2D2A SH3BGRL SHCBP1 SHROOM2 SIDT2 SIMC1 SIN3A SKA2 SKIL SLC16A1 SLC16A2 SLC17A5 SLC19A1 SLC22A4 SLC23A2 SLC24A1 SLC25A43 SLC25A51 SLC30A7 SLC35A5 SLC35F2 SLC36A1 SLC37A3 SLC38A1 SLC38A9 SLC39A10 SLC39A9 SLC66A3 SLC6A9 SLC7A6 SLC9A1 SLC9A9 SLFN12 SLIT2 SMAP2 SMARCAD1 SMARCC2 SMARCD1 SMC6 SMTNL2 SMURF1 SMURF2 SNCAIP SNED1 SNTB1 SNX2 SPACA9 SPEF2 SPEN SPHKAP SPIN1 SPIN3 SQLE SRPK2 SRR SS18 SSH2 SSPN STAMBPL1 STARD7 STAT5B STIM2 STK32B STK4 STX12 STX7 SULF2 SUPT7L SUSD1 SV2A SVEP1 SWT1 SYNE3 SYNGAP1 SYNRG TACC2 TACR1 TACR2 TAF1A TAF1D TAF2 TAF4B TAF5L TASOR TBC1D12 TBC1D5 TBC1D8B TBCK TBX15 TBX18 TCEAL4 TCEAL5 TCEAL8 TCEANC TCEANC2 TCF12 TCF4 TCP11L1 TCTN1 TCTN3 TEP1 TERF1 TERF2 TFDP2 TFPI TGDS TGFBR1 TGOLN2 THADA THAP6 THBS1 THBS2 THBS3 THSD7A THYN1 TIGD6 TIMP2 TLR1 TLR4 TM7SF3 TMED7 TMEM119 TMEM167A TMEM237 TMEM260 TMEM47 TMEM87B TMTC3 TNKS TNKS2 TNNC2 TNNT2 TOP1MT TOPBP1 TOR1A TOR1AIP1 TOX2 TPM4 TPX2 TRAM1 TREH TRIP13 TRIP4 TSPAN3 TTBK2 TTC21A TTC23 TTC28 TTC39B TTC7A TUG1 TULP4 TWF1 TXNRD1 TXNRD3 UBE2J1 UBE2K UBE2Q1 UBE4A UBL3 UBR2 UBR5 UBTF UFM1 UIMC1 UNC5C UPP1 USP2 USP35 USP4 USP6NL VAV3 VEZT VIM VIRMA VKORC1L1 VPS13B VPS41 VWA5A WASF1 WASF2 WASL WDFY3 WDR11 WDR19 WDR43 WDR48 WEE1 WFDC1 WRN XPC XPO5 XRCC5 YWHAZ YY1 ZBED4 ZBTB2 ZBTB21 ZBTB26 ZBTB4 ZC2HC1A ZC3H15 ZC3H7A ZFP90 ZFYVE9 ZHX1 ZHX3 ZKSCAN1 ZNF143 ZNF146 ZNF18 ZNF182 ZNF185 ZNF211 ZNF217 ZNF234 ZNF26 ZNF260 ZNF264 ZNF268 ZNF292 ZNF300 ZNF347 ZNF350 ZNF37A ZNF396 ZNF423 ZNF426 ZNF430 ZNF439 ZNF507 ZNF510 ZNF525 ZNF532 ZNF547 ZNF551 ZNF563 ZNF583 ZNF585A ZNF585B ZNF597 ZNF600 ZNF609 ZNF611 ZNF616 ZNF621 ZNF641 ZNF644 ZNF660 ZNF671 ZNF674 ZNF70 ZNF791 ZNF800 ZNF805 ZNF836 ZNF84 ZUP1

Column: mmc2.xlsx-M5-Gene_Name
Caption: other modules (Figures 1D–1F). The gene lists of all the modules are shown in **Data S1**  Data S1. The gene lists of all the modules
Genes (454): AADAT ABCB1 ABCE1 ABHD1 ABHD10 ABR ABRAXAS2 ACADSB ACSM5 ADAMTS6 ADAMTSL4 ADCK1 ADD2 ADI1 AGL AGPAT3 AGRP AK4 AK6 ALDOB ALKAL2 ALKBH1 ANGPTL4 ANLN ANO5 ANPEP APLP1 APOA1 AQP11 AQP7 ASB5 ASTE1 ATP23 ATP6V0E2 B3GALT9 B4GALNT1 BHMT2 BMAL1 BPGM BRINP2 BSPRY BTNL9 C6orf132 C6orf141 C8orf48 CABLES2 CAMKMT CAPN6 CBLN1 CCDC54 CCDC69 CCDC93 CCNJL CCT6B CD1E CDC7 CDK18 CDK6 CEP112 CEP290 CEP55 CERS6 CES2 CFAP418 CHAC2 CHCHD4 CHRAC1 CHRNA10 CIART CLIC6 CLPB CNGA1 CNNM4 COMMD7 CPA3 CPEB4 CPLX1 CPM CSDC2 CSNK2B CTLA4 CTSG CXCL12 CYP1A1 CYRIB DAB1 DDX3Y DESI1 DHFR DIRAS3 DIS3L DISP1 DLK1 DNAJC24 DPAGT1 DPH6 DRC2 DRC8 DSC2 DUSP10 E2F8 EI24 EIF1AY EIF4EBP2 ENPP4 ENTPD3 EPCAM EPS8L2 ERCC8 EREG ERGIC2 ERICH5 ESCO1 FAF1 FAM120A FAM149A FAM151B FAM216A FAM76A FASTKD3 FBXO45 FCGBP FCGR2B FGD6 FGF23 FHIP1A FKBP5 FNBP1L FOXD1 FOXRED2 FZD5 G3BP2 GAB1 GAB3 GAS2L3 GATA5 GATD3 GBX1 GCFC2 GCLM GDF7 GDPD2 GFPT2 GIN1 GIPC3 GLCCI1 GLMN GLO1 GLRX GLYATL2 GON7 GPHRB GPNMB GPR171 GRIK2 GRIK3 GRM8 GSTM1 GTF2E2 GUCY1A2 GUCY1B1 GYG1 GYS1 HACD1 HEATR5B HEBP1 HECW2 HFE HHEX HLA-DMB HLA-DPB1 HLA-DRB5 HLTF HMGCS2 HMMR HOMEZ HOPX HP HPCAL4 HPGD HSD17B12 HSD3B7 HSF4 IDH3A IGSF5 IKZF2 IL17RB IL20RB INTS12 IRF6 IRX1 IRX2 ITGA7 KBTBD8 KCMF1 KCNA2 KCNB1 KDM5D KIAA1549 KLHDC10 KLHL23 KLK1 KPNA6 KRT80 KRTCAP3 LAMB3 LARP7 LCN1 LEAP2 LIAT1 LIN7A LMO1 LPIN1 LRRC40 LRRC73 LYRM7 LZIC MACIR MAOA MAPK9 MAPRE3 MAPT MCCC1 ME2 MED20 MEF2A MFF MICA MIMS2 MPHOSPH6 MPPED2 MRPL35 MRRF MS4A2 MTCP1 MTHFD1 MTRF1 MTRR MYO18A MYOM3 NAA30 NACA NACAD NARS1 NBDY NCAM2 NGF NIT2 NLGN4Y NPM2 NPPC NPTX2 NR1D1 NR4A3 NSG1 NT5C1A NUBPL NUDT13 NUDT7 NXPE3 OIP5 OPA3 OR51E1 ORC5 OSBPL8 PAK1IP1 PAPOLA PAQR9 PARD3 PARD6B PARVB PCDHGA11 PCDHGA4 PCDHGA5 PCDHGA9 PCDHGB2 PCDHGB3 PCNT PCSK1N PCYOX1 PDE7A PDZRN3 PERM1 PFN2 PGM1 PGPEP1L PIERCE2 PIGU PIK3R1 PKM PLAG1 PLEKHM3 PLXNA4 PMP2 PNRC1 POGLUT1 POLR1G PPARGC1A PPL PPP1R3C PPP2R5C PRDM15 PRDM16 PRELID3B PRH1 PRODH PRR33 PSMB9 PSTPIP2 PTCD3 PTGER3 PTHLH PUDP PWP2 PWWP3B QRSL1 RAD1 RAD51C RALGPS1 RANBP6 RAPGEFL1 RASD2 RBKS RBM20 RCAN2 REC8 REEP1 REEP5 RET RETREG1 REXO5 RGMA RHEX RIOK2 ROPN1 RPL14 RPL36AL RPP40 RPS27L RPS4Y1 RPSA2 RRP12 RWDD1 RWDD2B RXRG S100A1 S100A10 S100A9 SCAMP3 SCD SELE SEMA4D SERINC2 SETD9 SH3GL2 SIGLEC14 SIRAL2 SLC14A1 SLC17A7 SLC22A3 SLC22A7 SLC28A1 SLC51A SLCO4A1 SMIM43 SNAP91 SNRPD3 SNX13 SNX3 SNX31 SPESP1 SPG11 SPINK5 SPOCK3 SSB SSBP3 ST6GALNAC1 STAT3 STEAP3 STK26 SYN1 TAFA5 TBX3 TDRD3 TDRD9 TEAD1 TESPA1 TFRC THNSL1 TIMCC TLCD1 TLR5 TM2D1 TM4SF18 TMEM150C TMEM178A TMEM245 TMEM255A TMEM74 TMEM81 TNNI2 TPPP2 TPSB2 TRIM13 TRIM2 TRIM24 TRIM37 TRIM7 TRIM72 TRIP10 TRPM7 TSC1 TTLL1 TTYH1 TUBA3D TUBA4A TUBE1 TUBGCP4 TXLNB UBA5 UBASH3B UBE2U UBE4B UBQLN2 UCP3 UGT2B4 USP15 USP28 USP30 USP38 UTY VENTX VPS13D WFDC3 WNT9A XK XRRA1 ZBTB16 ZBTB9 ZFAT ZFY ZHX1-C8orf76 ZMYND12 ZNF112 ZNF233 ZNF367 ZNF438 ZNF536 ZNF629 ZNF684 ZNF697 ZNF75A ZNF875 ZNF880

Column: mmc2.xlsx-M6-GID; mmc2.xlsx-M6-Gene_Name
Caption: other modules (Figures 1D–1F). The gene lists of all the modules are shown in **Data S1**  Data S1. The gene lists of all the modules
Genes (77): ADA2 ALOX5 ALOX5AP APBB1IP ARAP2 BAZ2A BLNK C3AR1 CD163 CD4 CPEB2 CSF1R CSF2RA CTSC CX3CR1 CYBB CYTH4 DOCK8 ETV6 EVI2B FAM111A FCGR2A FOLR2 GPR34 GPR65 HCLS1 HDC HMOX1 HPGDS IGSF21 IKZF1 IL10RA IL18 IL2RA ITGAM LAIR1 LCP2 LYVE1 MARCHF1 MNDA MPEG1 MRC1 MS4A4A MS4A4E MS4A6A MS4A7 MSR1 NABP1 NCF2 NCF4 NCOA3 OSBPL11 OSMR P2RX7 P2RY13 PDCD1LG2 PDE4A PIK3R5 PLB1 PRKCB PTAFR PTPRJ PTPRO RASGRP4 RBM47 RESF1 RNASE1 RTN1 SELL SHISA3 SIRPB2 SLC37A2 SYK TMEM106A TNFSF8 WDFY4 ZFP36L1

Column: mmc2.xlsx-M7-GID
Caption: other modules (Figures 1D–1F). The gene lists of all the modules are shown in **Data S1**  Data S1. The gene lists of all the modules
Genes (105): ACP5 ADAMTS1 ADAMTS4 APOBEC3H ARL4C ATF3 BCL3 BHLHE22 BHLHE40 C11orf96 C16orf54 C2CD4B CCL3 CCL4 CCL5 CCL8 CD2 CD27 CD3D CD3E CD3G CD6 CD69 CD72 CD79A CD83 CD8A CD8B CD96 CH25H CHI3L2 CSF3R CXCL2 CXCL3 CXCL8 CXCL9 CXCR3 CXCR6 DUSP1 DUSP2 DUSP5 EGR2 EGR3 EVI2A FOSL1 GADD45B GPR183 GPRC5A GUCA1C GZMA GZMK HES1 HES5 HLA-DMA HLA-DQA1 HLA-DRB1 ICAM1 IER2 IER5L IGLL5 IKZF3 INSIG1 JCHAIN JUNB KIF21B KLF4 LCK LITAF LOC102724428 MAFF MIDN MYBL2 MZB1 NFKBID NR4A1 NR4A2 NRARP PCED1B PELI1 PLCG2 PMAIP1 PTGS2 PTPN22 PTPN7 PYHIN1 RETN RGS1 RGS16 RND1 S100P SEMA4A SIT1 SLAMF6 SLAMF7 SLC25A25 SLC2A3 SLC5A4 SNAI1 SOCS3 TAGAP TBC1D10C TNFRSF17 TRAF3IP3 ZFP36 ZNF331

Column: mmc2.xlsx-M7-Gene_Name
Caption: other modules (Figures 1D–1F). The gene lists of all the modules are shown in **Data S1**  Data S1. The gene lists of all the modules
Genes (105): ACP5 ADAMTS1 ADAMTS4 APOBEC3H ARL4C ATF3 BCL3 BHLHE22 BHLHE40 C11orf96 C16orf54 C2CD4B CCL3 CCL4 CCL5 CCL8 CD2 CD27 CD3D CD3E CD3G CD6 CD69 CD72 CD79A CD83 CD8A CD8B CD96 CH25H CHI3L2 CSF3R CXCL2 CXCL3 CXCL8 CXCL9 CXCR3 CXCR6 DUSP1 DUSP2 DUSP5 EGR2 EGR3 EVI2A FOSL1 GADD45B GPR183 GPRC5A GUCA1C GZMA GZMK HES1 HES5 HLA-DMA HLA-DQA1 HLA-DRB1 ICAM1 IER2 IER5L IGLL5 IKZF3 INSIG1 JCHAIN JUNB KIF21B KLF4 LCK LITAF MAFF MIDN MYBL2 MZB1 NCOR2 NFKBID NR4A1 NR4A2 NRARP PCED1B PELI1 PLCG2 PMAIP1 PTGS2 PTPN22 PTPN7 PYHIN1 RETN RGS1 RGS16 RND1 S100P SEMA4A SIT1 SLAMF6 SLAMF7 SLC25A25 SLC2A3 SLC5A4 SNAI1 SOCS3 TAGAP TBC1D10C TNFRSF17 TRAF3IP3 ZFP36 ZNF331

Column: mmc2.xlsx-M8-Gene_Name
Caption: other modules (Figures 1D–1F). The gene lists of all the modules are shown in **Data S1**  Data S1. The gene lists of all the modules
Genes (322): AAAS AASDH ACACB ACIN1 ACKR4 ACVR2A ADAM33 ADPGK AFG1L AGPAT4 ALOX12 ALS2CL AMY2B ANKAR ANKMY1 ANKRD36 AP1G2 AP4B1 ARGLU1 ARHGEF10 ARMS2 ASXL1 ATG16L2 ATG4C ATM ATOSA ATXN7L2 AVL9 BARD1 BTBD1 C17orf113 C19orf81 C1QTNF6 C3orf62 CACHD1 CAPS CCDC40 CCL21 CCNL1 CCNL2 CEMIP CFLAR CKAP4 CLK1 CLK4 CMTR2 CNTNAP1 COL27A1 CRACR2A CREBZF CRIPTO CRYBB3 CSAD CTPS2 CYP2D6 CYP2R1 CYP4F12 DBF4B DCAF16 DDX55 DGCR8 DMGDH DMXL1 DNAH1 DNMT3B EBF3 ECHDC2 EDDM13 EDN1 ELANE ELN ERI2 ERICH4 EXOSC8 EZH2 FAM13A FAM229A FAM24B FAM76B FBXL20 FCHSD1 FCN3 FIGNL1 FIRRM FMO5 FSBP GABRP GASK1A GATAD1 GPALPP1 GPC3 GPR17 GVQW3 HFE HFM1 HPS4 HSBP1L1 HSPA8 HYLS1 IFT172 IL17B IL33R INPP5B IP6K2 ITLN1 JMJD7-PLA2G4B KCTD13 KDM7A KHDC1 KHDC4 KIF20B KIN KLHL15 KNTC1 KPNA5 L3MBTL1 LAMC2 LAS1L LEPR LPAR4 LRIG2 LRSAM1 LUC7L MAGT1 MAP3K12 MAP4K3 MBIP MBTD1 MERTK METAP1D MFSD8 MGME1 MITD1 MLLT10 MNMIP1 MOK MRE11 MTARC1 MYO15B MYO7B MYOZ2 MZF1 NASP NCBP3 NEIL1 NEK3 NINL NISCH NLRP1 NMRAL1 NPHP3 NPIPB11 NPIPB15 NPIPB4 NRDE2 NXF1 OGG1 OPHN1 OSGEPL1 OTUD3 OVGP1 OXER1 PACSIN1 PARP6 PAX8 PAXBP1 PAXIP1 PBX1 PCDHGA7 PCGF3 PCSK7 PDIA2 PGGHG PHLPP2 PID1 PIGG PLA2G6 PLAGL1 PLCB2 PLK5 PLPP5 PLXNC1 POLE POLE2 POLR2J3 PPIL3 PPIL4 PRAM1 PRDM8 PRPF39 PRTG PSTK PTAR1 PTPRS PZP RAB6B RBM33 RBM39 RBM5 RNF112 RPAP2 RRN3 RTTN S100B SAFB2 SAXO4 SCAI SCML2 SCNN1D SCYL3 SECISBP2 SEMA4G SF3B1 SFI1 SFSWAP SHPRH SKP2 SLC10A7 SLC12A6 SLC16A8 SLC23A3 SLC25A37 SLC27A6 SLC35A3 SLC35B3 SLC35E3 SLC5A9 SLC67A1 SLC9A8 SLF2 SMOC1 SMPX SNRNP70 SRRT SRSF10 STAG3 STARD5 STARD9 STEAP4 STK36 STRADA STX16 SUCLG2 SUGP2 SVOP SYCP2 SYCP2L TBX1 TDRD10 TEX10 TEX52 TIA1 TMEM135 TMEM209 TMOD4 TP53INP1 TRDMT1 TRIM27 TRIM52 TRMT10B TRNT1 TRO TSPYL4 TTLL3 TVP23A UFL1 UPB1 UPF3A VPS13C VRK1 WDR27 WDR73 WDR75 WDR91 XPNPEP2 XRCC3 ZBED5 ZBTB11 ZBTB8A ZDHHC17 ZMYM3 ZMYM6 ZNF169 ZNF221 ZNF224 ZNF236 ZNF251 ZNF280D ZNF320 ZNF333 ZNF337 ZNF345 ZNF354B ZNF382 ZNF404 ZNF440 ZNF445 ZNF487 ZNF491 ZNF528 ZNF552 ZNF555 ZNF559 ZNF573 ZNF577 ZNF595 ZNF606 ZNF607 ZNF667 ZNF675 ZNF678 ZNF700 ZNF713 ZNF717 ZNF721 ZNF737 ZNF789 ZNF8 ZNF808 ZNF850 ZRANB2 ZSWIM6
